Paper: PMC6592777 (part 9 of 13)
Gene lists read by software from the paper's tables and supplementary files (Rummagene). Names were converted to human gene symbols, whatever the organism studied; row order is not kept.

Column: NIHMS1525330-supplement-Dataset_2.xlsx-FKBP12_NLS_in_MDA-MB-231-Symbol
Caption: 10 µM compared to DMSO-treated control cells (Fig. 3d, Supplementary Fig. 5b, c, and **Supplementary Dataset 2**)
Genes (2358): AATF, ABCA5, ABCB10, ABCB6, ABCC11, ABCC6, ABCD3, ABCF1, ABHD16B, ABHD17A, ABLIM1, ABLIM2, ABT1, ACACB, ACAP2, ACAT1, ACBD3, ACCSL, ACIN1, ACLY, ACO1, ACOT8, ACOX1, ACSL1, ACSS3, ACTA1, ACTB, ACTBL2, ACTN1, ACTN4, ACTR1A, ACTR2, ACTR3, ACTR5, ADAM30, ADAMTS13, ADAMTS7, ADAMTS8, ADAR, ADAT1, ADGRV1, ADNP, AFAP1, AFG2A, AGAP1, AGTPBP1, AHCYL1, AHNAK, AHNAK2, AIFM1, AIFM2, AIMP1, AK9, AKAP1, AKAP11, AKAP8L, AKAP9, AKNA, AKR1C2, ALB, ALDH18A1, ALDH1L2, ALDH7A1, ALDOA, ALDOC, ALG11, ALMS1, ALPK2, ALPK3, ALYREF, AMER2, AMH, AMOT, AMOTL2, AMT, ANAPC1, ANK3, ANKRD17, ANKRD34B, ANKRD62, ANKS1B, ANKZF1, ANLN, ANO5, ANXA2, ANXA6, AP1M1, AP2A1, AP2A2, AP2B1, AP3B2, AP3D1, AP3M1, AP3S1, APIP, APOB, APOBEC3C, AQR, ARAP2, ARCN1, ARGLU1, ARHGAP21, ARHGAP22, ARHGAP29, ARHGAP30, ARHGAP4, ARHGAP42, ARHGAP5, ARHGAP6, ARHGAP9, ARHGEF10, ARHGEF2, ARHGEF28, ARHGEF37, ARID1B, ARID4A, ARID4B, ARK2N, ARL2, ARL6IP5, ARMH4, ARPC1B, ARPC3, ARPC4, ARPC4-TTLL3, ARPP21, ARSK, ASB15, ASCC3, ASCL1, ASPH, ASPM, ASTN1, ATAD3A, ATE1, ATG14, ATG16L2, ATN1, ATOSA, ATP10A, ATP10B, ATP11A, ATP1A1, ATP1B3, ATP2B1, ATP5F1A, ATP5F1B, ATP6V1A, ATP6V1B2, ATP6V1F, ATP6V1G1, ATRX, ATXN2, ATXN2L, AURKA, AURKB, AVPI1, B3GLCT, BAG2, BAG3, BAHCC1, BANF1, BBOF1, BCAR1, BCAS1, BCAS2, BCL11A, BCLAF1, BCR, BDP1, BEND2, BEND3, BICD2, BIN3, BIRC6, BLOC1S4, BLTP2, BLTP3A, BLVRB, BMPER, BMS1, BNC1, BOD1L1, BOLA2B, BOLA3, BOLL, BOP1, BORCS6, BPTF, BRAT1, BRCA1, BRD1, BRD2, BRINP2, BRIX1, BRMS1L, BROX, BRSK1, BRWD1, BRWD3, BSG, BSN, BSPH1, BTBD2, BUB1, BUD13, BYSL, C10orf120, C10orf71, C16orf96, C19orf53, C1D, C1QBP, C1QTNF9, C1QTNF9B, C1orf35, C1orf52, C2CD3, C2orf42, C4B, C6orf132, C6orf15, C6orf163, C8orf34, CAAP1, CACNA1D, CACNA1E, CACNA1S, CAD, CALCOCO2, CALD1, CALHM4, CALM3, CALR, CALU, CAMK2B, CAMK2D, CAMK2G, CAMKK1, CANX, CAPN13, CAPN2, CAPRIN1, CAPS, CAPZA1, CAPZA2, CAPZB, CARD9, CARMIL1, CARS1, CASC3, CASKIN1, CASP12, CASP3, CASP8, CASS4, CAV1, CAVIN1, CBLL1, CBR1, CBS, CBX1, CBX3, CBX5, CCAR1, CCAR2, CCDC12, CCDC137, CCDC144A, CCDC160, CCDC17, CCDC171, CCDC181, CCDC73, CCDC86, CCDC88B, CCDC88C, CCDC9, CCDC9B, CCHCR1, CCL7, CCN1, CCN2, CCNL1, CCNT2, CCR2, CCSAP, CCT2, CCT3, CCT4, CCT5, CCT6A, CCT7, CCT8, CD36, CDA, CDC20, CDC25A, CDC26, CDC27, CDC37, CDC42BPA, CDC5L, CDC73, CDK1, CDK12, CDK13, CDK2AP1, CDK2AP2, CDK5R2, CDKN2D, CDSN, CDT1, CEBPZ, CELF6, CENPE, CENPH, CEP164, CEP170, CEP290, CEP350, CEP55, CES4A, CFAP20, CFAP251, CFAP44, CFAP54, CFAP69, CFAP97, CFL1, CGGBP1, CHCHD4, CHD4, CHD5, CHD8, CHERP, CHIA, CHM, CHP1, CHRNB2, CHRNB4, CHST14, CHST4, CHSY1, CHTOP, CIAO1, CIP2A, CIRBP, CIT, CKAP2, CKAP2L, CKAP4, CKAP5, CLASP1, CLASP2, CLIC1, CLNS1A, CLSPN, CLTA, CLTC, CMBL, CMSS1, CNBP, CNKSR2, CNN3, CNNM1, CNOT12, CNTN4, CNTNAP2, COG4, COIL, COL12A1, COL1A1, COL22A1, COL23A1, COL24A1, COL3A1, COL4A2, COL4A3, COL4A5, COL5A1, COL5A2, COL7A1, COPB1, COPB2, COPRS, COQ5, CORO1B, CORO1C, CPAP, CPD, CPED1, CPNE9, CPSF2, CPSF4, CPSF6, CRACD, CRNKL1, CRP, CRTC2, CRYBG3, CSE1L, CSMD2, CSNK1A1, CSNK1D, CSNK1E, CSNK2A1, CSNK2A2, CSNK2B, CSTB, CTAGE4, CTCF, CTDP1, CTIF, CTNNB1, CTPS1, CTR9, CTTN, CTTNBP2NL, CUL4B, CUL9, CWC22, CYFIP1, CYFIP2, CYLD, CYP2R1, CYP8B1, CYTH3, DAAM1, DAO, DAP3, DAPK1, DARS1, DAW1, DAXX, DAZAP1, DBN1, DCAF13, DCAF16, DCD, DCHS1, DCTN1, DDA1, DDAH2, DDB1, DDI2, DDIT4L, DDX1, DDX10, DDX17, DDX18, DDX20, DDX21, DDX23, DDX24, DDX27, DDX28, DDX31, DDX39A, DDX39B, DDX3X, DDX41, DDX46, DDX47, DDX49, DDX5, DDX50, DDX52, DDX54, DDX55, DDX6, DDX60, DDX60L, DEK, DENR, DERL1, DET1, DGUOK, DHX15, DHX30, DHX34, DHX35, DHX36, DHX38, DHX57, DHX8, DHX9, DIAPH3, DIMT1, DIP2A, DIS3L2, DKC1, DLAT, DLC1, DLG5, DLGAP4, DLST, DMXL2, DNAAF5, DNAH12, DNAH3, DNAH5, DNAH6, DNAH9, DNAJA1, DNAJA2, DNAJA3, DNAJB11, DNAJB6, DNAJC11, DNAJC3, DNAJC4, DNAJC6, DNAJC7, DNAJC9, DNHD1, DNMBP, DNMT1, DNTTIP2, DOCK11, DOCK7, DOCK9, DOK7, DPM1, DPP3, DPP6, DPP9, DPPA3, DPY30, DQX1, DRC1, DRC12, DRC4, DRG1, DSC1, DSG1, DSG2, DSP, DST, DSTN, DYNC1H1, DYNC2H1, DYNLL1, DYRK1A, DYSF, E2F7, EAPP, EBNA1BP2, ECD, ECHDC2, ECT2, EED, EEF1A1, EEF1B2, EEF1D, EEF1G, EEF2, EEFSEC, EFCAB5, EFHB, EFTUD2, EGFR, EIF2A, EIF2AK2, EIF2B3, EIF2S1, EIF2S2, EIF2S3, EIF3A, EIF3B, EIF3CL, EIF3D, EIF3E, EIF3F, EIF3G, EIF3H, EIF3I, EIF3L, EIF4A1, EIF4A2, EIF4A3, EIF4B, EIF4G1, EIF5A2, EIF5B, EIF6, ELAC2, ELAVL1, ELL, ELOB, ELOC, ELP1, EML4, EML6, ENO1, ENO2, ENO3, ENPEP, ENPP3, ENTR1, EOLA1, EP300, EPC1, EPC2, EPHA4, EPHA8, EPHB6, EPRS1, EPS15L1, EPS8L1, ERBIN, ERC2, ERCC3, ERCC6, ERCC6L, ERH, ERLIN1, ERO1A, ESCO1, ESF1, ESRRB, ESRRG, ESYT3, ETS2, ETV3, EVPL, EWSR1, EXOSC1, EXOSC10, EXOSC3, EXOSC4, EXOSC5, EXOSC7, EXOSC8, EZH2, EZR, F13A1, FAF2, FAM120A, FAM184A, FAM193A, FAM219B, FAM32A, FAM43A, FAM47C, FAM53A, FAM76B, FAM78A, FAM9B, FARP1, FARSA, FARSB, FASN, FAT3, FAU, FBL, FBLN1, FBN2, FBN3, FBXL8, FBXO38, FBXO45, FCGBP, FGFBP1, FHAD1, FHL2, FHL3, FICD, FIP1L1, FKBP1A, FKBP1B, FKBP1C, FLG, FLG2, FLII, FLNA, FLNB, FLNC, FLRT1, FMN1, FMR1, FNDC3A, FOSL1, FOXD1, FOXL2, FREM1, FRG1, FRMD1, FRMD4A, FRMPD3, FRMPD4, FRYL, FTL, FTSJ3, FUBP1, FUBP3, FUS, FXR1, FXR2, FYTTD1, G3BP1, G3BP2, GADD45GIP1, GALK2, GALNT13, GALNT5, GANAB, GAR1, GARIN5B, GART, GATAD2A, GATAD2B, GDAP2, GEMIN2, GEMIN4, GEMIN5, GFAP, GFM1, GFPT1, GFRA2, GGCT, GID8, GIGYF2, GLE1, GLI3, GLOD4, GLUD2, GNL2, GNL3, GNL3L, GOLGA2, GOLGA3, GOLGB1, GOPC, GORASP2, GOT2, GPANK1, GPATCH1, GPATCH11, GPATCH4, GPATCH8, GPBP1, GPCPD1, GPKOW, GPR179, GRB2, GRIA3, GRIN2B, GRIPAP1, GRK4, GRN, GRSF1, GRWD1, GSN, GSPT1, GSTCD, GSTO1, GTF2A1, GTF2F1, GTF2H2C_2, GTF2H4, GTF3C2, GTPBP1, GTPBP4, GUCA1B, GUCD1, GZF1, GZMA, H1-0, H1-10, H1-2, H1-3, H1-4, H2AC1, H2AC17, H2AC20, H2AC21, H2AC25, H2AJ, H2AX, H2AZ1, H2AZ2, H2BC1, H2BC12L, H2BC13, H2BC14, H2BC18, H2BC21, H3-3B, H3-4, H3-5, H3-7, H3C12, H4C16, HACD3, HADHA, HAGH, HAP1, HAUS1, HBB, HBD, HBE1, HBG1, HBP1, HCFC1, HDAC1, HDAC2, HEATR1, HEATR4, HEATR9, HEBP1, HECTD1, HECTD3, HECTD4, HECW1, HELZ2, HERC2, HERC4, HERC5, HEXIM1, HINT1, HIRIP3, HIVEP1, HIVEP2, HLA-A, HLA-B, HMBS, HMGA1, HMGB1, HMGB2, HNRNPA0, HNRNPA1, HNRNPA1L2, HNRNPA2B1, HNRNPA3, HNRNPAB, HNRNPC, HNRNPD, HNRNPDL, HNRNPF, HNRNPH1, HNRNPH2, HNRNPH3, HNRNPK, HNRNPL, HNRNPLL, HNRNPM, HNRNPR, HNRNPU, HNRNPUL1, HNRNPUL2, HOATZ, HOXC11, HOXC6, HP, HP1BP3, HPS6, HPSE2, HR, HRAS, HRK, HRNR, HSBP1, HSP90AA1, HSP90AB1, HSP90B1, HSPA12A, HSPA1B, HSPA1L, HSPA4, HSPA5, HSPA6, HSPA8, HSPA9, HSPB1, HSPB8, HSPD1, HSPG2, HSPH1, HTATSF1, HUWE1, IARS1, IBTK, ICE2, IFI16, IGFBP6, IGLL1, IGSF11, IHH, IK, IL16, IL17C, IL1R1, IL2RG, ILF2, ILF3, ILK, IMMT, IMP4, IMPDH2, INPPL1, INTS4, INVS, IPO5, IPO7, IPO8, IQGAP1, IRAG2, IRAK3, IRS1, ISG15, ISOC1, ITGA2, ITGA3, ITGB4, ITIH3, ITIH6, ITPR3, ITPRID2, ITSN2, IVL, IVNS1ABP, IWS1, JADE2, JAK1, JARID2, JCAD, JHY, JMJD6, JSRP1, JUN, JUP, KANK1, KARS1, KAT5, KAT6A, KCMF1, KCNA5, KCNH2, KCNS1, KCTD17, KCTD19, KCTD2, KCTD5, KDM3A, KDM4A, KDM5C, KHDRBS1, KHSRP, KIAA0586, KIAA1210, KIAA1217, KIAA1671, KIF11, KIF14, KIF1B, KIF20B, KIF21A, KIF22, KIF23, KIF26A, KIF27, KIF2A, KIF2C, KIF4A, KIF5A, KIF5B, KIF5C, KIFC1, KIFC3, KLC1, KLC2, KLF3, KLHL11, KMT2A, KNOP1, KNSTRN, KPNA1, KPNA2, KPNA3, KPNA4, KPNB1, KPRP, KRAS, KRI1, KRR1, KRT1, KRT10, KRT13, KRT14, KRT16, KRT17, KRT18, KRT19, KRT2, KRT26, KRT3, KRT4, KRT5, KRT6A, KRT7, KRT73, KRT75, KRT77, KRT78, KRT79, KRT8, KRT80, KRT85, KRT9, KTN1, L3HYPDH, LACTB, LAMB3, LAMP3, LAP3, LARP1, LARP4, LARP7, LBR, LCK, LDLR, LEMD3, LENG8, LEO1, LGALS1, LGALS3BP, LHX3, LIMA1, LIMCH1, LIMD1, LIMK2, LIPG, LLPH, LMNA, LMNB1, LMNB2, LMO7, LMOD2, LNX2, LONRF1, LPA, LPAR3, LPCAT1, LRCH3, LRP1, LRPPRC, LRRC40, LRRC45, LRRC59, LRRC7, LRRCC1, LRRFIP1, LRRFIP2, LRRIQ1, LRRIQ4, LRRK1, LRSAM1, LSM14A, LSM3, LSM4, LSR, LTB4R2, LTV1, LUC7L, LUC7L2, LUZP1, LYAR, LYG1, LZTS3, MACF1, MACROH2A1, MAD1L1, MAGED2, MAP1B, MAP1S, MAP2K7, MAP3K1, MAP3K11, MAP3K4, MAP3K7, MAP4, MAP4K4, MAP7D1, MAP7D3, MAPKAPK2, MAST1, MATR3, MBD2, MBD3, MCM3, MCMBP, MCRIP1, MDH1B, MDN1, MECP2, MED1, MED15, MED17, MED19, MED27, MED28, MEFV, MEP1A, MEPCE, MET, METAP1, METAP2, MFAP1, MGA, MIB1, MICAL2, MICAL3, MICU1, MIEF1, MIER2, MIF, MIPOL1, MIS18BP1, MKI67, MKLN1, MLH3, MLKL, MMS19, MNAT1, MND1, MNDA, MOB1A, MOB1B, MOB2, MORF4L2, MPHOSPH10, MPRIP, MRFAP1, MRGBP, MRGPRG, MRM3, MROH2B, MRPL14, MRPL15, MRPL2, MRPL21, MRPL24, MRPL28, MRPL32, MRPL39, MRPL4, MRPL40, MRPL41, MRPL45, MRPL49, MRPL50, MRPL52, MRPL53, MRPL54, MRPL55, MRPL9, MRPS12, MRPS14, MRPS15, MRPS18A, MRPS18B, MRPS18C, MRPS2, MRPS22, MRPS23, MRPS26, MRPS27, MRPS28, MRPS31, MRPS34, MRPS35, MRPS5, MRPS9, MS4A14, MSH6, MSL1, MSN, MT1E, MT1G, MT1M, MT1X, MT2A, MTA1, MTA2, MTBP, MTCH2, MTCL1, MTCL2, MTCL3, MTDH, MTG2, MTHFD1L, MTIF3, MTMR1, MTMR14, MTMR6, MTMR9, MTPAP, MTREX, MUC5AC, MVP, MYBBP1A, MYCBP, MYCBP2, MYCBPAP, MYH10, MYH11, MYH14, MYH3, MYH9, MYL12B, MYL6, MYO18A, MYO1B, MYO1C, MYO1D, MYO1E, MYO1F, MYO1G, MYO5A, MYO6, MYO7B, MYOF, NAA15, NAA38, NACA, NAF1, NAP1L1, NAP1L4, NASP, NAT10, NAV2, NAV3, NBPF3, NBR1, NCAPD2, NCAPD3, NCAPH, NCAPH2, NCBP1, NCOA5, NCOR1, NDE1, NDEL1, NDRG4, NDUFAF4, NEB, NEDD4L, NEFH, NEFM, NEK10, NEK3, NEK9, NELL1, NELL2, NEMF, NEO1, NES, NEURL4, NEXN, NF1, NFKB1, NFKB2, NFX1, NFXL1, NFYA, NGRN, NHP2, NIFK, NINL, NKAP, NKAPL, NKRF, NKTR, NKX2-6, NKX2-8, NKX6-1, NLGN2, NLRC4, NLRC5, NME1, NME2, NOA1, NOC2L, NOC3L, NOC4L, NOD1, NOL6, NOL7, NOLC1, NONO, NOP10, NOP14, NOP16, NOP2, NOP53, NOP56, NOP58, NOS1, NOS3, NPAT, NPEPL1, NPHP3, NPLOC4, NPM1, NPM3, NR3C2, NRDC, NRK, NSA2, NSMF, NSRP1, NSUN2, NSUN5, NT5C1A, NT5C2, NT5E, NTMT2, NTRK3, NUCB2, NUCKS1, NUCLEOLIN, NUDT3, NUFIP1, NUFIP2, NUMA1, NUP107, NUP153, NUP155, NUP205, NUP214, NUP43, NUP62, NUP98, NUSAP1, NXN, NYAP1, OAS2, OBI1, OGFR, OR4A47, OR51D1, OR51M1, OR6V1, OR7G3, OS9, OSBP2, OSBPL1A, OSBPL3, OSBPL5, OSBPL8, OSCP1, OSGEPL1, OTUD4, OTUD6A, OTUD7A, OTULIN, OXR1, P4HA1, P4HB, P4HTM, PABPC1, PABPC1L, PABPC3, PABPC4, PABPN1, PAF1, PAK4, PALM2AKAP2, PALS1, PAN3, PAPOLG, PAPPA2, PAPSS1, PARD3, PARD6B, PARG, PARP1, PARVB, PATL1, PAXBP1, PBK, PBRM1, PCARE, PCBP1, PCBP2, PCDH17, PCDH9, PCDHGA8, PCM1, PCMT1, PCNT, PCSK2, PCYT1A, PDCD11, PDE4DIP, PDGFB, PDIA3, PDIA4, PDIA5, PDIA6, PDK2, PDK4, PDLIM5, PDLIM7, PDZD11, PDZRN3, PECR, PEG10, PES1, PFDN2, PFKFB2, PFKFB3, PFKP, PGAM5, PGC, PHACTR3, PHAX, PHC2, PHF1, PHF10, PHF14, PHF3, PHF5A, PHF6, PHIP, PHLDA1, PHLDA2, PHLDB2, PHLDB3, PHRF1, PI4KA, PIAS4, PIH1D1, PIK3C3, PIK3R6, PIM2, PIP4P2, PIP5K1A, PKD1L1, PKM, PKMYT1, PKN1, PKN2, PLA2G4B, PLAT, PLBD2, PLCD3, PLCH2, PLEC, PLEKHA3, PLEKHA5, PLEKHA6, PLEKHG3, PLEKHG4, PLEKHG5, PLG, PLIN4, PLPBP, PLRG1, PML, PNLIPRP1, PNMA8A, PNN, PNO1, PNPLA6, PNRC2, POF1B, POLDIP3, POLE, POLE2, POLM, POLR1A, POLR1B, POLR1E, POLR1G, POLR2A, POLR2B, POLR2C, POLR2E, POLR3A, POLRMT, POP1, POP4, POTEE, PPAN, PPAN-P2RY11, PPFIA1, PPFIA2, PPFIA4, PPFIBP1, PPHLN1, PPIA, PPIG, PPIH, PPIL4, PPM1B, PPM1G, PPP1CA, PPP1CB, PPP1CC, PPP1R12A, PPP1R13L, PPP1R18, PPP1R1C, PPP1R9B, PPP2CA, PPP2CB, PPP2R1A, PPP2R2A, PPP3CA, PPP3CC, PPP4R1, PPP6R1, PPP6R3, PQBP1, PRAG1, PRC1, PRCC, PRDX1, PRDX3, PRDX4, PRELP, PREX2, PRG4, PRKAR1A, PRKAR2A, PRKCH, PRKD1, PRKD2, PRKD3, PRKDC, PRMT1, PRMT2IP, PRMT3, PRMT5, PRP4K, PRPF18, PRPF19, PRPF3, PRPF31, PRPF4, PRPF40A, PRPF6, PRPF8, PRPSAP1, PRR11, PRR12, PRR14, PRR15L, PRR30, PRRC2A, PRRC2B, PRRC2C, PRSS3, PSAT1, PSIP1, PSMA1, PSMA2, PSMA4, PSMA5, PSMA6, PSMA7, PSMA8, PSMB2, PSMB4, PSMB6, PSMC1, PSMC2, PSMC3, PSMC4, PSMC5, PSMC6, PSMD1, PSMD11, PSMD13, PSMD2, PSMD3, PSMD4, PSMD6, PSMD7, PSMD8, PSME3, PSME4, PTBP1, PTCD3, PTDSS1, PTGES3, PTK6, PTN, PTPN1, PTPN11, PTPN13, PTPRA, PUF60, PUM1, PUM2, PUM3, PURA, PURB, PWP1, PWP2, PXN, PYGB, PYM1, QPCTL, QPRT, QRICH1, RAB11FIP3, RAB11FIP5, RAB27A, RAC3, RACK1, RAD18, RAD50, RAE1, RAI14, RALY, RANBP17, RANBP2, RANGAP1, RAP1GAP, RAP1GDS1, RASSF3, RAVER1, RBAK, RBBP4, RBBP6, RBBP7, RBFOX1, RBFOX2, RBFOX3, RBIS, RBL2, RBM10, RBM14, RBM15, RBM15B, RBM17, RBM20, RBM22, RBM25, RBM27, RBM28, RBM3, RBM39, RBM4, RBM5, RBM6, RBM8A, RBMS1, RBMX, RBMX2, RBX1, RCC1L, RCHY1, RCN2, RCOR2, RCSD1, RD3, RDH13, RDX, REC8, RELA, RELCH, RFC5, RFX7, RGS1, RGS12, RGS3, RIC8A, RIC8B, RIF1, RIMOC1, RIN1, RING1, RIOK1, RIOX2, RIPK1, RLIM, RMDN2, RMND1, RNF113A, RNF14, RNF2, RNF6, RNFT1, RNH1, RNPS1, ROCK1, RP1L1, RPA2, RPF2, RPH3A, RPL10, RPL10A, RPL11, RPL12, RPL13, RPL13A, RPL14, RPL15, RPL17, RPL18, RPL18A, RPL19, RPL21, RPL22, RPL23, RPL23A, RPL24, RPL26, RPL27, RPL27A, RPL28, RPL29, RPL3, RPL30, RPL31, RPL32, RPL34, RPL35, RPL35A, RPL36, RPL36AL, RPL37, RPL37A, RPL38, RPL39, RPL3L, RPL4, RPL5, RPL6, RPL7, RPL7A, RPL7L1, RPL8, RPLP0, RPLP1, RPLP2, RPN1, RPS10, RPS11, RPS12, RPS13, RPS14, RPS15, RPS15A, RPS16, RPS17, RPS18, RPS19, RPS2, RPS20, RPS23, RPS24, RPS25, RPS27, RPS27A, RPS28, RPS29, RPS3, RPS3A, RPS4X, RPS5, RPS6, RPS6KA3, RPS7, RPS8, RPS9, RPSA2, RPTOR, RPUSD3, RRAD, RRAGC, RRBP1, RRP1, RRP12, RRP15, RRP1B, RRP8, RRP9, RRS1, RSBN1, RSBN1L, RSL1D1, RSRC1, RTL9, RTN4, RUSC2, RUVBL1, S100A10, S100A4, S100A6, SACK1C, SAFB, SAFB2, SAGE1, SAP18, SAP30, SARNP, SART1, SART3, SBF1, SBNO1, SBNO2, SCAF1, SCAF11, SCML2, SCN2A, SCN4A, SCNM1, SCRT2, SCUBE2, SDAD1, SDCBP, SDE2, SEC13, SEC16A, SEC23A, SEC24C, SEC62, SEC63, SELENOV, SEMA4C, SEMA6A, SENP2, SERBP1, SERPINA3, SERPINA7, SERTAD1, SERTAD2, SETX, SF1, SF3A1, SF3A2, SF3A3, SF3B1, SF3B2, SF3B3, SF3B4, SF3B5, SF3B6, SFPQ, SFR1, SFXN3, SFXN4, SGCB, SH2D5, SH3PXD2A, SH3RF2, SHCBP1, SHF, SHLD2, SHROOM3, SIN3A, SIPA1L1, SIPA1L3, SIRT1, SKA3, SKP1, SLAIN2, SLBP, SLC11A1, SLC12A2, SLC12A6, SLC12A9, SLC16A10, SLC24A3, SLC25A1, SLC25A10, SLC25A12, SLC25A13, SLC25A22, SLC25A3, SLC25A5, SLC25A6, SLC28A2, SLC43A2, SLC4A10, SLC4A1AP, SLC4A8, SLC67A2, SLC7A6OS, SLC8A1, SLFN5, SLIRP, SLITRK5, SLTM, SMARCA4, SMARCA5, SMARCD2, SMARCE1, SMC1A, SMC2, SMC4, SMC5, SMCHD1, SMG1, SMG6, SMG7, SMN1, SMN2, SMNDC1, SMTN, SMU1, SND1, SNRNP200, SNRNP27, SNRNP40, SNRNP70, SNRPA1, SNRPB, SNRPB2, SNRPD1, SNRPD2, SNRPD3, SNRPG, SNU13, SNW1, SNX29, SNX7, SNX8, SOAT1, SON, SOS1, SOS2, SP100, SPAG5, SPATA31A1, SPATA31D1, SPATA6, SPATS2, SPATS2L, SPECC1L, SPEF2, SPEN, SPG11, SPIN1, SPINDOC, SPMIP6, SPNS2, SPOCK1, SPRTN, SPRYD3, SPTAN1, SPTBN1, SPTBN4, SPTBN5, SPTLC2, SPTY2D1, SQSTM1, SREBF1, SRGAP1, SRP14, SRP54, SRP68, SRP72, SRP9, SRPK1, SRPK2, SRPRA, SRRM2, SRRT, SRSF1, SRSF10, SRSF2, SRSF3, SRSF4, SRSF5, SRSF6, SRSF7, SRSF9, SSB, SSBP1, SSH1, SSPN, SSRP1, STARD10, STARD5, STARD9, STAU1, STAU2, STIM2, STIP1, STK38, STK38L, STMN3, STN1, STON2, STRN4, STX3, STXBP4, SUB1, SUMO1, SUN1, SUPT16H, SUPT4H1, SUPT5H, SURF6, SUZ12, SVIL, SYF2, SYNCRIP, SYNE1, SYNE2, SYNJ2, SYTL4, SZT2, TAB1, TAB2, TAB3, TACC3, TAF15, TAF2, TAF4, TALDO1, TANC1, TANGO6, TAOK1, TARDBP, TARS1, TARS2, TAS1R1, TASOR, TASOR2, TBC1D1, TBC1D10A, TBC1D10B, TBC1D2, TBC1D4, TBC1D8, TBC1D8B, TBC1D9B, TBCB, TBCD, TBCEL, TBL2, TBL3, TCAF1, TCAF2, TCEAL1, TCF3, TCHH, TCOF1, TCP1, TDRD10, TDRD6, TECPR2, TECR, TECTB, TET2, TEX11, TFAM, TGM2, THBS1, THEMIS, THNSL1, THOC1, THOC2, THOC3, THOC5, THOC7, THRAP3, THSD7A, THUMPD3, TIAM1, TIAM2, TICRR, TINAG, TJP2, TLL1, TLN1, TLR3, TM7SF2, TMA16, TMA7, TMCC3, TMCO1, TMCO6, TMED10, TMEFF2, TMEM165, TMEM177, TMEM40, TMEM41B, TMEM67, TMEM9, TMOD3, TMPO, TMTC3, TMTC4, TNC, TNFAIP2, TNIP1, TNIP2, TNN, TNPO2, TNRC6B, TNS1, TNXB, TOB1, TOE1, TOGARAM1, TOGARAM2, TOP1, TOP3B, TOPAZ1, TOPORS, TOX4, TP53, TPI1, TPM3, TPM4, TPPP2, TPR, TPRN, TPX2, TRA2A, TRA2B, TRAF2, TRANK1, TRDN, TRIM25, TRIM26, TRIM27, TRIM28, TRIM33, TRIM39, TRIM55, TRIM56, TRIP11, TRIP12, TRIP6, TRIR, TRMT1, TRMT1L, TRMT6, TRPS1, TSHZ2, TSLIG3A, TSR1, TSSC4, TTC14, TTC21B, TTLL11, TTLL6, TTN, TTYH3, TUB, TUBA1A, TUBA4A, TUBB, TUBB1, TUBB3, TUBB4B, TUBG1, TUBG2, TUBGCP2, TUFM, TUT7, TWF1, TXN, TXNDC17, TXNDC5, TXNL4A, TXNRD1, TYMS, TYSND1, U2AF1, U2AF2, U2SURP, UACA, UBA1, UBA52, UBA6, UBAP2, UBAP2L, UBE2O, UBE3C, UBE4A, UBIAD1, UBN1, UBQLNL, UBR2, UBR5, UBXN7, UCP3, UGT8, UHRF1, ULBP3, ULK4, UNC119, UPF1, UPF3B, UQCRH, URB1, URB2, UROC1, USP1, USP10, USP15, USP19, USP39, USP49, USP5, USP54, USP7, USP8, USP9X, UTP11, UTP18, UTP25, UTP3, UTP4, UTP6, UTRN, VAPA, VARS1, VCP, VGF, VIM, VPS33A, VPS36, VTN, VWA5B1, WAPL, WDCP, WDR1, WDR12, WDR26, WDR3, WDR33, WDR36, WDR43, WDR45, WDR46, WDR5, WDR6, WDR70, WDR74, WDR77, WDR81, WDR87, WEE1, WHR1, WNT5A, WRNIP1, WT1, WWC3, XBP1, XIRP2, XPC, XRCC5, XRCC6, XRN1, XRN2, YARS1, YARS2, YBX1, YBX3, YJU2, YLPM1, YTHDC1, YTHDC2, YWHAB, YWHAE, YWHAG, YWHAQ, YWHAZ, ZBTB11, ZBTB21, ZBTB38, ZBTB7C, ZC3H10, ZC3H11A, ZC3H12B, ZC3H13, ZC3H14, ZC3H15, ZC3H18, ZC3H3, ZC3H6, ZC3HAV1, ZC3HAV1L, ZCCHC2, ZCCHC4, ZCCHC8, ZCCHC9, ZFHX4, ZFP2, ZFP62, ZFP69B, ZFP91, ZFR, ZFTRAF1, ZG16B, ZIC3, ZKSCAN4, ZMYM1, ZMYM4, ZMYND8, ZNF14, ZNF181, ZNF184, ZNF185, ZNF219, ZNF22, ZNF225, ZNF236, ZNF254, ZNF286A, ZNF318, ZNF326, ZNF385A, ZNF415, ZNF429, ZNF439, ZNF461, ZNF469, ZNF483, ZNF512B, ZNF518A, ZNF526, ZNF532, ZNF544, ZNF548, ZNF569, ZNF570, ZNF587, ZNF593, ZNF600, ZNF611, ZNF646, ZNF689, ZNF70, ZNF700, ZNF707, ZNF714, ZNF724, ZNF726, ZNF765, ZNF780A, ZNF780B, ZNF787, ZNF813, ZNF85, ZNF880, ZNF91, ZNFX1, ZNRD2, ZRANB2, ZSCAN25, ZSCAN5A, ZSWIM2, ZSWIM3, ZYX

Column: NIHMS1525330-supplement-Dataset_2.xlsx-FKBP12_NLS_in_231_protein-Symbol
Caption: 10 µM compared to DMSO-treated control cells (Fig. 3d, Supplementary Fig. 5b, c, and **Supplementary Dataset 2**)
Genes (1253): AATF, ABCC6, ABCD3, ABCF1, ABLIM1, ABT1, ACACB, ACAP2, ACAT1, ACIN1, ACLY, ACO1, ACOX1, ACTA1, ACTB, ACTBL2, ACTN1, ACTN4, ACTR2, ACTR3, ADAR, ADNP, AFAP1, AFG2A, AHCYL1, AHNAK, AIMP1, AKAP11, AKAP8L, ALDH18A1, ALYREF, AMOT, AMOTL2, ANAPC1, ANKRD17, ANLN, AP2A1, AP2A2, AP3M1, AP3S1, APIP, APOBEC3C, AQR, ARCN1, ARGLU1, ARHGAP22, ARHGAP29, ARHGAP42, ARHGEF10, ARHGEF2, ARHGEF28, ARID4B, ARK2N, ARPC1B, ARPC4, ARPC4-TTLL3, ASCL1, ASPH, ATAD3A, ATP1A1, ATP5F1B, ATP6V1A, ATP6V1B2, ATP6V1F, ATP6V1G1, ATXN2, ATXN2L, AURKA, AURKB, BAG2, BAG3, BANF1, BCAS2, BCLAF1, BCR, BIRC6, BLOC1S4, BLTP3A, BMS1, BOLA2B, BOP1, BRIX1, BRMS1L, BUB1, BUD13, BYSL, C19orf53, C1D, C1QBP, C1orf35, CAAP1, CACNA1E, CAD, CALM3, CALR, CALU, CAMK2B, CAMK2D, CAMK2G, CANX, CAPN13, CAPN2, CAPRIN1, CAPZA1, CAPZA2, CAPZB, CARMIL1, CARS1, CAV1, CAVIN1, CBLL1, CBR1, CBX1, CBX3, CBX5, CCAR1, CCAR2, CCDC12, CCDC137, CCDC181, CCDC86, CCDC9, CCDC9B, CCN1, CCN2, CCNT2, CCT2, CCT3, CCT4, CCT5, CCT6A, CCT7, CCT8, CDA, CDC20, CDC5L, CDK1, CDK12, CDK13, CDK2AP1, CDK2AP2, CEBPZ, CEP170, CEP55, CFAP20, CFL1, CGGBP1, CHCHD4, CHD4, CHD5, CHD8, CHERP, CHTOP, CKAP2L, CKAP4, CKAP5, CLNS1A, CLSPN, CLTA, CLTC, CMBL, CMSS1, CNBP, CNKSR2, CNN3, CNNM1, CNOT12, COG4, COL1A1, COPB1, COPRS, CORO1B, CORO1C, CPSF2, CPSF6, CSE1L, CSNK1A1, CSNK1D, CSNK1E, CSNK2A1, CSNK2A2, CSNK2B, CTCF, CTDP1, CTTN, CTTNBP2NL, CUL4B, CUL9, CYFIP1, CYFIP2, CYLD, CYP8B1, DAP3, DARS1, DAXX, DBN1, DCAF16, DCTN1, DDB1, DDI2, DDIT4L, DDX1, DDX10, DDX17, DDX18, DDX20, DDX21, DDX23, DDX24, DDX27, DDX28, DDX31, DDX39A, DDX39B, DDX3X, DDX41, DDX46, DDX47, DDX5, DDX50, DDX52, DDX54, DDX55, DDX6, DEK, DERL1, DHX15, DHX30, DHX35, DHX36, DHX57, DHX8, DHX9, DIMT1, DIP2A, DKC1, DLAT, DLGAP4, DNAJA1, DNAJA2, DNAJB6, DNAJC9, DNMBP, DNMT1, DNTTIP2, DOCK7, DPM1, DRG1, DSP, DST, DSTN, DYNC1H1, DYNLL1, E2F7, EAPP, EBNA1BP2, ECD, EED, EEF1A1, EEF1B2, EEF1D, EEF1G, EEF2, EFCAB5, EFTUD2, EIF2AK2, EIF2S1, EIF2S2, EIF2S3, EIF3A, EIF3B, EIF3CL, EIF3D, EIF3E, EIF3F, EIF3G, EIF3I, EIF3L, EIF4A1, EIF4A2, EIF4A3, EIF4B, EIF4G1, EIF5A2, EIF5B, EIF6, ELAC2, ELAVL1, ELOB, ENO1, EOLA1, EPHA8, EPRS1, ERBIN, ERCC3, ERCC6L, ERH, ERLIN1, ESF1, EWSR1, EXOSC1, EXOSC10, EXOSC3, EXOSC4, EXOSC7, EZH2, EZR, FAF2, FAM120A, FAM32A, FAM76B, FARSA, FARSB, FASN, FAU, FBL, FBXO45, FHL2, FHL3, FIP1L1, FKBP1A, FKBP1C, FLII, FLNA, FLNB, FLNC, FOSL1, FRYL, FTL, FTSJ3, FUBP3, FUS, FXR1, FXR2, FYTTD1, G3BP1, G3BP2, GADD45GIP1, GALK2, GALNT13, GANAB, GAR1, GART, GATAD2A, GATAD2B, GDAP2, GEMIN4, GEMIN5, GFAP, GFPT1, GID8, GNL2, GNL3, GNL3L, GOLGA2, GOLGA3, GOPC, GPATCH1, GPATCH11, GPATCH4, GPATCH8, GRB2, GRN, GRSF1, GRWD1, GSN, GSPT1, GSTO1, GTF2H2C_2, GTPBP1, GTPBP4, H1-0, H1-10, H1-2, H1-3, H1-4, H2AC1, H2AC17, H2AC20, H2AC21, H2AC25, H2AJ, H2AX, H2AZ1, H2AZ2, H2BC1, H2BC12L, H2BC13, H2BC14, H2BC18, H2BC21, H3-3B, H3-4, H3-5, H3-7, H3C12, H4C16, HACD3, HADHA, HAUS1, HCFC1, HDAC1, HDAC2, HECTD1, HECTD3, HELZ2, HERC2, HERC5, HLA-A, HLA-B, HMGA1, HMGB1, HNRNPA0, HNRNPA1, HNRNPA1L2, HNRNPA2B1, HNRNPA3, HNRNPAB, HNRNPC, HNRNPD, HNRNPDL, HNRNPF, HNRNPH1, HNRNPH2, HNRNPH3, HNRNPK, HNRNPL, HNRNPM, HNRNPR, HNRNPU, HNRNPUL1, HNRNPUL2, HP1BP3, HPS6, HSBP1, HSP90AA1, HSP90AB1, HSP90B1, HSPA1B, HSPA1L, HSPA5, HSPA6, HSPA8, HSPA9, HSPB1, HSPD1, HSPH1, HTATSF1, HUWE1, IFI16, IK, IL2RG, ILF2, ILF3, ILK, IMMT, IMP4, IMPDH2, IPO5, IPO8, IQGAP1, IRS1, ISG15, ITPR3, ITPRID2, IVL, IVNS1ABP, IWS1, JAK1, JMJD6, JUN, JUP, KARS1, KCMF1, KCTD17, KCTD2, KCTD5, KHDRBS1, KHSRP, KIF11, KIF14, KIF2A, KIF2C, KIF5A, KIF5B, KIF5C, KNSTRN, KPNA2, KPNA3, KPNA4, KPNB1, KRI1, KRR1, KRT1, KRT10, KRT13, KRT14, KRT16, KRT17, KRT18, KRT19, KRT2, KRT3, KRT4, KRT5, KRT6A, KRT7, KRT73, KRT75, KRT77, KRT78, KRT79, KRT8, KRT80, KRT85, KRT9, KTN1, LACTB, LAMB3, LARP1, LARP4, LARP7, LBR, LDLR, LENG8, LEO1, LGALS1, LGALS3BP, LIMA1, LLPH, LMNA, LMNB1, LMNB2, LMO7, LRCH3, LRPPRC, LRRC59, LRRFIP1, LRRIQ1, LSM3, LSM4, LTV1, LUC7L, LUC7L2, LUZP1, LYAR, MACF1, MACROH2A1, MAGED2, MAP1B, MAP1S, MAP3K4, MAP3K7, MAP4, MAP7D1, MATR3, MBD2, MBD3, MCM3, MCMBP, MCRIP1, MED19, MED28, METAP1, METAP2, MFAP1, MGA, MICAL2, MKI67, MMS19, MND1, MOB1A, MOB1B, MOB2, MORF4L2, MPRIP, MRGBP, MRM3, MROH2B, MRPL14, MRPL15, MRPL2, MRPL21, MRPL24, MRPL28, MRPL32, MRPL39, MRPL4, MRPL40, MRPL41, MRPL49, MRPL50, MRPL52, MRPL53, MRPL54, MRPL55, MRPS14, MRPS18A, MRPS18B, MRPS22, MRPS23, MRPS26, MRPS27, MRPS31, MRPS34, MRPS35, MRPS5, MRPS9, MS4A14, MSN, MT1E, MT1G, MT1M, MT1X, MT2A, MTA1, MTA2, MTCH2, MTCL2, MTDH, MTHFD1L, MTMR14, MTPAP, MTREX, MVP, MYBBP1A, MYCBP, MYCBP2, MYH10, MYH11, MYH14, MYH9, MYL12B, MYL6, MYO18A, MYO1B, MYO1C, MYO1E, MYO1G, MYO6, MYOF, NAA15, NAA38, NAF1, NAP1L1, NAP1L4, NASP, NAT10, NAV3, NBPF3, NCAPD3, NCOA5, NCOR1, NDE1, NDEL1, NEDD4L, NEFH, NEFM, NEK9, NEMF, NEURL4, NEXN, NFKB1, NFKB2, NFX1, NFXL1, NHP2, NIFK, NKAP, NKAPL, NKTR, NOA1, NOC2L, NOC3L, NOC4L, NOL6, NOL7, NOLC1, NONO, NOP10, NOP14, NOP16, NOP2, NOP53, NOP56, NOP58, NPEPL1, NPM1, NPM3, NSA2, NSRP1, NSUN2, NSUN5, NT5C1A, NT5C2, NT5E, NUCKS1, NUCLEOLIN, NUFIP1, NUFIP2, NUP107, NUP153, NUP155, NUP43, NUP62, NUSAP1, NXN, OGFR, OSBPL1A, OSBPL3, OSBPL8, OTUD4, P4HA1, P4HB, PABPC1, PABPC1L, PABPC3, PABPC4, PABPN1, PALM2AKAP2, PARD6B, PARP1, PATL1, PCBP1, PCBP2, PCNT, PDCD11, PDIA3, PDIA4, PDIA5, PDIA6, PDLIM7, PEG10, PES1, PFKFB3, PFKP, PGAM5, PHAX, PHC2, PHF3, PHF5A, PHF6, PHLDA1, PHLDA2, PHLDB3, PHRF1, PI4KA, PIP5K1A, PKD1L1, PKM, PLAT, PLCD3, PLEC, PLRG1, PML, PNN, PNO1, PNPLA6, PNRC2, POF1B, POLDIP3, POLE2, POLR1A, POLR1B, POLR1E, POLR1G, POLR2A, POLR2B, POLR2C, POLR2E, POLRMT, POP1, POP4, POTEE, PPAN, PPAN-P2RY11, PPHLN1, PPIA, PPIG, PPIH, PPIL4, PPM1B, PPM1G, PPP1CA, PPP1CB, PPP1CC, PPP1R12A, PPP1R18, PPP1R9B, PPP2CA, PPP2CB, PPP6R3, PQBP1, PRDX1, PRDX3, PRDX4, PRKAR1A, PRKDC, PRMT1, PRMT5, PRP4K, PRPF19, PRPF3, PRPF31, PRPF4, PRPF40A, PRPF6, PRPF8, PRR11, PRRC2A, PRRC2B, PRRC2C, PSAT1, PSIP1, PSMA1, PSMA2, PSMA5, PSMA6, PSMA7, PSMA8, PSMB2, PSMB4, PSMB6, PSMC1, PSMC3, PSMC4, PSMC6, PSMD1, PSMD11, PSMD13, PSMD2, PSMD3, PSMD4, PSMD6, PSMD7, PSME3, PTBP1, PTCD3, PTDSS1, PTGES3, PTPN1, PUF60, PUM3, PURA, PWP2, PYM1, QPCTL, QRICH1, RACK1, RAD18, RAE1, RAI14, RALY, RANBP2, RANGAP1, RAP1GDS1, RBBP4, RBBP6, RBBP7, RBFOX1, RBFOX2, RBFOX3, RBIS, RBM10, RBM14, RBM15, RBM17, RBM22, RBM27, RBM28, RBM3, RBM39, RBM4, RBM5, RBM6, RBM8A, RBMS1, RBMX, RBMX2, RBX1, RCC1L, RCHY1, RCN2, RCSD1, RDX, RFC5, RIF1, RIOK1, RIOX2, RNF113A, RNF14, RNF2, RNH1, RNPS1, ROCK1, RP1L1, RPA2, RPF2, RPL10, RPL10A, RPL11, RPL12, RPL13, RPL13A, RPL14, RPL15, RPL17, RPL18, RPL18A, RPL19, RPL21, RPL22, RPL23, RPL23A, RPL24, RPL26, RPL27, RPL27A, RPL28, RPL29, RPL3, RPL30, RPL31, RPL32, RPL34, RPL35, RPL35A, RPL36, RPL36AL, RPL37, RPL37A, RPL38, RPL39, RPL3L, RPL4, RPL5, RPL6, RPL7, RPL7A, RPL7L1, RPL8, RPLP0, RPLP1, RPLP2, RPN1, RPS10, RPS11, RPS12, RPS13, RPS14, RPS15, RPS15A, RPS16, RPS17, RPS18, RPS19, RPS2, RPS20, RPS23, RPS24, RPS25, RPS27, RPS27A, RPS28, RPS29, RPS3, RPS3A, RPS4X, RPS5, RPS6, RPS7, RPS8, RPS9, RPSA2, RPTOR, RRAD, RRBP1, RRP1, RRP12, RRP15, RRP1B, RRP8, RRP9, RRS1, RSBN1, RSBN1L, RSL1D1, RUVBL1, S100A10, S100A4, S100A6, SAFB, SAFB2, SAP18, SAP30, SART1, SART3, SBNO1, SBNO2, SCAF1, SCAF11, SDAD1, SDCBP, SEC16A, SEC24C, SEC63, SEMA6A, SENP2, SERBP1, SF1, SF3A1, SF3A2, SF3A3, SF3B1, SF3B2, SF3B3, SF3B4, SF3B5, SF3B6, SFPQ, SH2D5, SHCBP1, SHROOM3, SIN3A, SIPA1L1, SIPA1L3, SIRT1, SKA3, SLAIN2, SLBP, SLC12A9, SLC25A1, SLC25A10, SLC25A22, SLC25A3, SLC25A5, SLC25A6, SLC4A1AP, SLIRP, SLTM, SMARCA4, SMARCA5, SMARCD2, SMC1A, SMC2, SMC4, SMCHD1, SMN1, SMN2, SMNDC1, SMU1, SND1, SNRNP200, SNRNP27, SNRNP40, SNRNP70, SNRPA1, SNRPB, SNRPD1, SNRPD2, SNRPD3, SNRPG, SNU13, SNW1, SON, SP100, SPAG5, SPATS2L, SPIN1, SPINDOC, SPRYD3, SPTAN1, SPTBN1, SPTBN4, SPTY2D1, SQSTM1, SRP14, SRP72, SRP9, SRPK1, SRPK2, SRRM2, SRRT, SRSF1, SRSF10, SRSF2, SRSF3, SRSF4, SRSF5, SRSF6, SRSF7, SRSF9, SSB, SSBP1, SSH1, SSRP1, STAU1, STAU2, STK38, STK38L, STRN4, SUB1, SUPT16H, SUPT4H1, SUPT5H, SURF6, SUZ12, SVIL, SYNCRIP, TAB1, TAB2, TAB3, TACC3, TAF15, TAF4, TALDO1, TANC1, TARDBP, TASOR, TBC1D2, TBC1D4, TBCB, TBCD, TBL2, TBL3, TCAF1, TCOF1, TCP1, TECR, TECTB, TET2, TFAM, TGM2, THBS1, THNSL1, THOC1, THOC5, THRAP3, THUMPD3, TJP2, TMA16, TMA7, TMCC3, TMEM165, TMEM9, TMOD3, TMPO, TNRC6B, TOE1, TOP1, TOP3B, TP53, TPI1, TPM3, TPM4, TPR, TPRN, TPX2, TRA2A, TRA2B, TRAF2, TRIM25, TRIM26, TRIM28, TRIM56, TRIP12, TRIP6, TRIR, TRMT1, TRMT1L, TSLIG3A, TSR1, TSSC4, TTYH3, TUBA1A, TUBA4A, TUBB, TUBB1, TUBB3, TUBB4B, TUFM, TUT7, TWF1, TXN, TXNDC5, TXNRD1, U2AF1, U2AF2, U2SURP, UACA, UBA1, UBA52, UBA6, UBE2O, UBE4A, UBR5, UBXN7, UHRF1, UPF1, URB1, USP10, USP15, USP39, USP9X, UTP11, UTP18, UTP3, UTP4, VAPA, VARS1, VCP, VIM, WDR1, WDR26, WDR3, WDR36, WDR43, WDR5, WDR70, WDR77, XRCC5, XRCC6, XRN2, YBX1, YBX3, YLPM1, YTHDC2, YWHAB, YWHAE, YWHAG, YWHAQ, YWHAZ, ZBTB11, ZC3H13, ZC3H14, ZC3H15, ZC3H18, ZC3HAV1, ZC3HAV1L, ZCCHC9, ZFP2, ZFP91, ZFR, ZNF185, ZNF22, ZNF326, ZNF587, ZNF593, ZNF689, ZNF70, ZNRD2, ZRANB2, ZYX
